Gene lists read by software from the paper's tables and supplementary files (Rummagene). Names were converted to human gene symbols, whatever the organism studied; row order is not kept.

Genes (13): STEAP2 LTA4H TFAP2E FKTN ACAD11 KIAA0319L UBA5 NRDC SLC16A4 SEMA6A ALK ZMYM4 RAB3B
Column: fgene-04-00195.nxml--Gene
Caption: Table **2**  Rare variant results of high-IQ vs. low-IQLTA4HSTEAP2ALKZMYM4LINC00550FKTNKIAA0319LTFAP2ENRD1SEMA6AACAD11UBA5SLC16A4RAB3B

Paper: PMC3799005
